Gene lists read by software from the paper's tables and supplementary files (Rummagene). Names were converted to human gene symbols, whatever the organism studied; row order is not kept.

Genes (6): HARS2 TMPRSS3 MYO6 PDZD7 GRXCR1 CDH23
Column: 439_2023_Article_2559.nxml--Gene
Caption: Of these 345**6**  Patients with definitive diagnoses from upgraded classification of priority VUSsCDH23GRXCR1HARS2MYO6PDZD7TMPRSS3

Genes (166): CACNA1D SLC33A1 SIX2 SLC17A8 PDZD7 BTD OPA1 DIAPH1 SLC4A11 POU3F4 FDXR TJP2 LRTOMT KARS1 SLC44A4 FGFR2 TBX1 MGP COL11A2 GSDME NR2F1 SLC26A4 PCDH15 PEX6 TBL1X HGF TNC SPNS2 FITM2 COL4A4 CRYM DIABLO FGFR1 TMC1 TRRAP STRC MYO3A KCNJ10 ACTB KMT2D ILDR1 ERAL1 POLR1C GRXCR1 CDC14A ATP2B2 RDX PLS1 P2RX2 WFS1 FGFR3 OTOG CLPP EPS8 EDNRB MSRB3 ATP6V1B2 NOG S1PR2 MET LARS2 PRPS1 CLRN1 CHD7 COL4A6 ROR1 GRHL2 ATP6V0A4 DCDC2 TWNK RIPOR2 TMEM126A CLIC5 SLC22A4 CLDN14 LOXHD1 ACTG1 WHRN COL9A1 TMEM132E PJVK GIPC3 DIAPH3 TSPEAR CDH23 MYO15A AIFM1 MYO7A MCM2 ADCY1 OTOA SLC52A2 NARS2 TMPRSS3 SIX1 AFG2A USH1G PNPT1 MYH9 CEP78 OTOF MASP1 LHFPL5 CHSY1 TECTA MYH14 GREB1L ESRRB HSD17B4 SERPINB6 OTOGL GJB3 HARS2 ESPN MYO6 SLC19A2 CEACAM16 MPZL2 FOXI1 GPSM2 BCS1L SLC52A3 COCH ANKH GAB1 GRAP ATP6V1B1 EPS8L2 NF2 KITLG POU4F3 PEX1 ADGRV1 EYA1 LMX1A ELMOD3 NLRP3 BDP1 DCAF17 USH1C MARVELD2 ABHD12 LOXL3 TBC1D24 TUBB4B COL4A3 CLDN9 COL11A1 SUCLA2 GJB2 SEMA3E SLITRK6 CIB2 CABP2 DNMT1 EYA4 COL2A1 DMXL2 USH2A POLR1B SLC26A5 KCNQ4 MAN2B1 LRP2 MANBA COL4A5
Column: 439_2023_2559_MOESM3_ESM.xlsx-Sheet1-Table_S5_Comprehensive_list_of_prioritized_VUSs_GRCh37_coordinates_were_converted_to_GRCh38_coordinates_by_the_Lift_Genome_Annotations_tool
Caption: Supplementary file3 (XLSX 178 KB)

Paper: PMC10182131
